Paper: PMC6448146
Source: Rummagene, which extracts columns of genes from supplementary tables. Genes are given as human symbols even where the study used another organism, and not in the table's order.

Column: v1.xml-Table_1-Gene
Genes (13): AKR1C3, AKR1C4, CYP2C19, CYP2C9, CYP3A4, CYP3A5, CYP3A7, ESR1, HSD3B1, LRP2, PGR, POR, UGT1A1
